Paper: PMC3881980
Source: Rummagene, which extracts columns of genes from supplementary tables. Genes are given as human symbols even where the study used another organism, and not in the table's order.

Column: jir-7-001.nxml--Cytokine_Chemokine_pg_mL
Caption: As can be seen in **Table 2**  Serum cytokine and chemokine concentrations in women with regular menstruation, women in whom less than 5 years had passed since bilateral salpingo-oophorectomy (BSO), and women in whom 5 years or more had passed since their BSOIL-1βIL-5IL-6IL-7IL-8IL-10TNF-αMIP-1βMCP-1
Genes (5): IL6 CCL2 IL10 IL5 IL7
